Paper: PMC4287573
Gene lists read by software from the paper's tables and supplementary files (Rummagene). Names were converted to human gene symbols, whatever the organism studied; row order is not kept.

Column: ppat.1004573.s013.xlsx-c_Validation_Entry-Replication-gene_symbol; ppat.1004573.s013.xlsx-d_Validation_Assembly-Release-gene_symbol
Caption: a total of 27,306 siRNAs targeting a subset of 9,102 human genes (listed in **S2a and b Table**)  Results of the HCV primary and validation siRNA screen. This table summarizes siRNAs used in our HCV siRNA screen, along with mean z-scores and p-values. For each tested siRNA, the gene ID and gene symbol, siRNA sequence, mean z-score, and p-value are listed. Sheet A) Entry and replication part of the primary siRNA screen (Ambion Silencer Extended druggable genome library V3). Sheet B) Assembly and release part of the primary siRNA screen (Ambion Silencer Extended druggable genome library V3). Sheet C) Entry and replication part of the validation siRNA screen (custom-made siRNA library from Dharmacon). Sheet D) Assembly and release part of the validation siRNA screen (custom-made siRNA library from Dharmacon).(XLSX)  Click here for additional data file
Genes (198): EWSR1, EIF2AK2, BCL2A1, CCN2, DDOST, MYOF, SV2C, SLC45A3, PPIC, LZTR1, RAB5A, PBLD, SURF1, MKRN2, SERPINA1, GSK3A, ASL, SIK2, TCP1, ABCB10, PEX14, CACNA1I, CABP4, RABEPK, RPS6KL1, CACNB3, BARX1, DHX30, PRDX6, DDX3X, UNC13B, KRT31, COPB2, CCL8, TF, EIF4A3, GPD2, TECR, TGFBR1, EBP, PARD6B, COPB1, TUBA1C, ROCK2, RAN, JAK1, RRAGB, CLTC, SRSF3, ARHGAP33, RAC1, TJP1, RPS27A, ELAVL1, PKIG, KCNK6, NAPA, FAU, DDX3Y, MTMR1, ETF1, STAT3, TEAD1, SSB, BCAM, CPNE7, TP73, QSOX1, PARP1, CTSF, ZBTB38, RAF1, ITSN2, ZC3H15, VAPA, GAPDH, GALNT12, PLSCR1, DAB2IP, ATP6V0D1, MTMR3, CAMP, VPS18, RNF31, RRAS2, SLC31A2, ACTN1, DNAJC16, NOP56, HR, RCVRN, TBK1, PAK4, SAFB, BCL2L14, HM13, STX5, HADH, CACNB2, SLC37A2, PTBP1, HAO2, TRIM26, NOL6, LIMS2, MAP3K14, NEFL, GFOD1, PRPF8, VPS35, PKP2, KAT8, DGAT1, FBLN5, BTK, PECR, ZNF8, PCBP2, VDAC3, CDC42, SMURF2, NOP58, TRIM62, SLC1A3, APOA1, CSK, QPCT, EP300, SNX4, NUAK2, AEBP1, STX16, FOXC1, CRABP1, PI4K2A, DICER1, RAB14, SERPINC1, SPCS3, CTSL, MGRN1, UBB, EPHX1, RELA, SLC12A5, RREB1, RAB11A, HNRNPK, NEGR1, MAPK1, TLK1, HCCS, APOE, STX8, KIF15, CAPN12, CAPN9, SDHA, GRB2, COG8, VWF, C3, PRAF2, PSMD7, PTPRT, GUCA1A, ATP6V1B2, ZNF445, VAPB, CA13, TIGD5, PTGR2, PIGA, ARHGDIA, RRAD, BCL11B, UBTF, COPA, ABCC3, KRT4, TRAF2, PKN3, CPS1, HSPA1A, ITGA7, IPO5, UGT1A6, MRPL15, RBP1, XPNPEP1, CKAP5, CMPK1, SAFB2, CHUK, MRPL48, POU3F2, SRCAP, SPCS2

Column: ppat.1004573.s012.xls-A_Overall_Screen_Results-Unnamed_1
Caption: box by using the indicated data sets (for further details see Experimental Procedures and **S1B Table**)  Summary of the HCV druggable siRNA HCV screen (primary and validation screen), meta-analysis of the screen and bioinformatic analysis of identified hits. This table contains 5 sheets, identified by a letter and a short name. Sheet A) Overall screen results: Summary of the primary and validation screen. This main table summarizes the results of the primary and validation screens and lists all confirmed factors. Sheet B) Meta-analysis: Summary of the identified additional candidates that were included in the validation screen. Sheet C) GO – biological process (BP) term enrichments (BP) of all validated hits. Sheet D) UniProt Keywords Primary Hits: UniProtKB SwissProt keywords from biological process (BP) and molecular function (MF) categories for all hits from the primary screen. These data are the basis for S1B Fig. and C. Sheet E) Host factor interactions: Binary protein-protein interactions between confirmed hits and previously published host factors. A more detailed description of the individual columns of each data sheet is provided in the overview sheet.(XLS)  Click here for additional data file
Genes (241): RCVRN, EHD2, NEGR1, CCL8, ZNF8, ROCK2, HAO2, KCNK6, COPA, SIK2, COPB2, RAF1, PARD6B, MYOF, UROS, ARHGAP33, MRPL48, NR6A1, MKRN2, NOL6, WFDC12, NEFL, RPS6KL1, KIRREL3, CMPK1, DRD1, MAP3K14, GSK3A, HDAC3, RAB7A, HADH, RABEPK, ZBTB38, CSK, VDAC3, DDX3X, RRAGB, UGT1A6, ACTN1, SMURF2, FOXH1, ARHGDIA, BARX1, CAPN12, CPS1, FAU, RPS27A, UBB, MYO3B, BTK, P2RX5, CTSL, HNRNPK, HM13, RBP1, NOP56, CAPN9, DGAT1, SERPINC1, SLC12A5, APOE, SAFB2, HSPA1A, GUCA1A, CACNB3, GALNT12, SNRNP70, PPIC, SLC45A3, DDOST, OXSM, PTGR2, TAP2, AEBP1, CAMP, CKAP5, CRABP1, ATP6V1B2, EP300, CCN2, STAT3, CBFB, SV2C, ABCB10, LARS2, RAN, KRT4, DAB2IP, SPCS2, PKN3, ETF1, KRT31, PECR, SLC31A2, AMIGO1, PBLD, ERCC6, VAPA, ATP6V0A2, GAPDH, CACNB2, EIF4A3, NR1I3, TECR, TRIM26, EWSR1, RNF31, SLC71A2, UBTF, VPS35, NOP58, SNX4, SDHA, GFOD1, PSMD7, IPO5, SURF1, PRDX6, PARP1, MTMR3, CA13, SRSF3, JRK, APOA1, RRAS2, TF, CDC42, SLC1A3, NAPA, RELA, STX8, POU3F2, GRB2, PI4K2A, TEAD1, OAZ1, SAFB, ENPP7, JAK1, LZTR1, CDK9, GPD2, TP73, KAT8, LIMS2, EBP, QPCT, ATP6V0D1, RGS5, TIGD5, MRPL15, CABP4, TRIM67, CHUK, CNGA3, EIF2AK2, PTPRT, QSOX1, PRAF2, CD81, PAK4, MYF5, TCP1, PKP2, ASL, NUAK2, HR, ABCC3, SLC37A2, PKIG, TRIM62, MTMR1, COPB1, PIGA, PI4KA, VWF, FOXP1, RRAD, XPNPEP1, PTBP1, CPNE7, CLTC, CHMP4A, ITSN2, RAB14, PEX14, RAB11A, FOXC1, ENDOG, STX5, ZC3H15, COG8, MGRN1, TJP1, BCAM, RREB1, FBLN5, BCL11B, TUBA1C, PRPF8, DHX30, RAC1, KIF15, CACNA1I, EPHX1, VAPB, PLSCR1, ATP9B, PYGB, SRCAP, SPCS3, MAPK1, DICER1, CDK5R1, BCL2L14, ELAVL1, SERPINA1, ZNF484, GMPS, C3, CTSF, UNC13B, APOBEC3D, TLK1, BCL2A1, TNP2, STX16, ITGA7, TGFBR1, RAB5A, NOP2, TBK1, TRAF2, HCCS, ACOT11, ZNF445, SSB, DNAJC16, PCBP2, VPS18, DDX3Y

Column: ppat.1004573.s012.xls-B_Meta_Analysis-Unnamed_1
Genes (107): PTBP1, HNRNPK, STAT3, NAPA, SERPINA1, MRPL15, SIK2, GRB2, ATP6V1B2, VPS35, ELAVL1, CLTC, TUBA1C, DNAJC16, KRT31, CTSF, ATP6V0D1, SMURF2, RAC1, PI4KA, CACNB2, PRPF8, C3, CSK, GUCA1A, SSB, COPA, NOP58, RPS27A, SPCS2, HM13, PARP1, DICER1, AEBP1, CD81, KRT4, PKN3, PECR, CPS1, BCAM, ACTN1, ROCK2, PCBP2, RELA, ABCB10, EIF2AK2, HADH, XPNPEP1, APOA1, RAB5A, TF, SDHA, DDX3X, FBLN5, NOP56, IPO5, VWF, MAPK1, EWSR1, ETF1, CDC42, CCN2, RAN, FAU, MRPL48, COPB2, DDOST, NEFL, JAK1, TECR, DDX3Y, EPHX1, ITGA7, TBK1, RAF1, PPIC, CMPK1, NOL6, MAP3K14, VAPB, GAPDH, CHUK, MYOF, SURF1, POU3F2, HCCS, UBB, RABEPK, VDAC3, COPB1, SPCS3, CKAP5, SLC12A5, NUAK2, TRAF2, DHX30, RAB7A, RPS6KL1, HSPA1A, VAPA, SRCAP, TRIM62, PRDX6, GPD2, SNX4, PAK4, RNF31
